Paper: PMC8739471
Source: Rummagene, which extracts columns of genes from supplementary tables. Genes are given as human symbols even where the study used another organism, and not in the table's order.

Column: Data_Sheet_1.docx-1-NCBI_database
Caption: and 1,139, 1,195, and 811 corresponding gene targets for ZT, GLT, and HET, respectively (**Supplementary Table 1**)  Click here for additional data file
Genes (97): ACTN2 ADM ADRB1 AGTR1 AKAP10 AKAP9 ALG10B ANK2 APLN ATP2B4 BIN1 CACNA1C CACNA1S CALM1 CALM2 CALM3 CAMK2G CASQ2 CAV3 CDKN1A CEP85L CFTR CHGA CHST3 COL1A1 COL4A1 CRP CRYAB CXADR CXCL12 DES DRD1 DRD4 ECHS1 EDN1 FBLN1 FGF23 FKBP1B FLNC GABRA6 GALR2 GJA1 GJA5 GLA GNB5 HCN4 HRAS IL6 KCNA5 KCNAB2 KCND3 KCNE1 KCNE2 KCNH2 KCNJ2 KCNJ5 KCNQ1 KCNT1 LDB3 LGALS3 LMNA LRRC10 MAPK9 MMP3 MYBPC3 MYH7 MYL2 MYL4 MYOT NFIA NKX2-5 NOS3 NPPB NR3C2 PDE3A PDE4A PEX7 PHYH PKP2 PTK2B RYR1 RYR2 SCN10A SCN1B SCN4A SCN4B SCN5A SLC22A5 SLC5A7 SLC6A4 SLC8A1 SNTA1 SPTBN1 TANGO2 TSPYL2 TTR VCL

Column: Data_Sheet_1.docx-1-mapping_String_database
Caption: and 1,139, 1,195, and 811 corresponding gene targets for ZT, GLT, and HET, respectively (**Supplementary Table 1**)  Click here for additional data file
Genes (98): ACTN2 ADM ADRB1 AGTR1 AKAP10 AKAP9 ALG10B ANK2 APLN ATP2B4 BIN1 CACNA1C CACNA1S CALM1 CALM2 CALM3 CAMK2G CASQ2 CAV3 CDKN1A CEP85L CFTR CHGA CHST3 COL1A1 COL4A1 CRP CRYAB CXADR CXCL12 DES DRD1 DRD4 ECHS1 EDN1 FBLN1 FGF23 FKBP1B FLNC GABRA6 GALR2 GJA1 GJA5 GLA GNB5 HCN4 HRAS IL6 KCNA5 KCNAB2 KCND3 KCNE1 KCNE2 KCNH2 KCNJ2 KCNJ5 KCNQ1 KCNT1 LDB3 LGALS3 LMNA LRRC10 MAPK9 MMP3 MYBPC3 MYH7 MYL2 MYL4 MYOT NFIA NKX2-5 NOS3 NPPB NR3C2 PDE3A PDE4A PEX7 PHYH PKP2 PTK2B RYR1 RYR2 SCN10A SCN1B SCN4A SCN4B SCN5A SLC22A5 SLC5A7 SLC6A4 SLC8A1 SNTA1 SPTBN1 SULT2A1 TANGO2 TSPYL2 TTR VCL

Column: Data_Sheet_1.docx-1-network_in_Cytoscape
Caption: and 1,139, 1,195, and 811 corresponding gene targets for ZT, GLT, and HET, respectively (**Supplementary Table 1**)  Click here for additional data file
Genes (90): ACTN2 ADM ADRB1 AGTR1 AKAP10 AKAP9 ALG10B ANK2 APLN ATP2B4 BIN1 CACNA1C CACNA1S CALM1 CALM2 CALM3 CAMK2G CASQ2 CAV3 CDKN1A CFTR CHGA COL1A1 COL4A1 CRP CRYAB CXCL12 DES DRD1 DRD4 EDN1 FBLN1 FGF23 FKBP1B FLNC GABRA6 GALR2 GJA1 GJA5 GLA GNB5 HCN4 HRAS IL6 KCNA5 KCNAB2 KCND3 KCNE1 KCNE2 KCNH2 KCNJ2 KCNJ5 KCNQ1 KCNT1 LDB3 LGALS3 LMNA LRRC10 MAPK9 MMP3 MYBPC3 MYH7 MYL2 MYL4 MYOT NFIA NKX2-5 NOS3 NPPB NR3C2 PDE3A PDE4A PEX7 PHYH PKP2 PTK2B RYR1 RYR2 SCN10A SCN1B SCN4A SCN4B SCN5A SLC6A4 SLC8A1 SNTA1 SPTBN1 SULT2A1 TTR VCL
